Source: Rummagene, which extracts columns of genes from supplementary tables. Genes are given as human symbols even where the study used another organism, and not in the table's order.

Genes (44): ACVR1C, CD40, CSF1R, CXCR1, DDR1, DDR2, EDA2R, EGFR, EPHA2, EPHA3, EPHA5, EPHB2, EPHB3, EPHB4, ERBB2, ERBB3, FGFR2, FGFR3, FGFR4, GHR, IL10RA, IL15RA, IL1R1, IL1R2, IL1RAP, IL22RA1, IL2RB, IL31RA, IL7R, MERTK, MET, MST1R, PDGFRA, ROR1, STYK1, TGFBR2, TLR2, TLR5, TLR6, TNFRSF10A, TNFRSF10D, TNFRSF14, TNFRSF19, XCR1
Column: v1.xml-Table_1-Receptor_gene

Genes (8): CCR1, EPHA10, EPHA3, IL10RA, IL20RA, IL22RA2, TNFRSF6B, XCR1
Column: v1.xml-Table_2-Receptor_gene

Paper: PMC3772518
